Gene lists read by software from the paper's tables and supplementary files (Rummagene). Names were converted to human gene symbols, whatever the organism studied; row order is not kept.

Genes (40): CSN1S1, CSN2, CSN3, EEF1A1, FABP3, FAU, FTH1, RACK1, RPL10A, RPL11, RPL12, RPL13A, RPL14, RPL17, RPL18, RPL19, RPL23, RPL24, RPL26, RPL35, RPL36, RPL37, RPL38, RPL5, RPL6, RPL8, RPLP2, RPS12, RPS18, RPS20, RPS25, RPS26, RPS27, RPS29, RPS3, RPS3A, RPS4X, RPS5, RPS8, UBA52
Column: 12917_2017_1021_MOESM3_ESM.xlsx-Sheet1-Porcine_milk_exosome-related_this_research
Caption: sequencing, we randomly selected 14 transcripts genes from the top 50 list (Additional file **3**)  Different top 50 mRNAs expression. (XLSX 20 kb)

Genes (43): ACTB, AIF1L, CD81, CEL, CIDEA, CSN1S1, CSN2, CSN3, EEF1A1, FASN, H3-3A, LALBA, LTF, LYZ, MUC1, OAZ1, RACK1, RPL11, RPL12, RPL19, RPL3, RPL38, RPL5, RPL6, RPL8, RPL9, RPS10, RPS11, RPS15A, RPS16, RPS19, RPS20, RPS24, RPS25, RPS28, RPS29, RPS6, SPP1, TMSB10, TMSB4X, TPT1, TUBA1B, XDH
Column: 12917_2017_1021_MOESM3_ESM.xlsx-Sheet1-Human_milk_fat_globule_Maningat_et_al_2009
Caption: sequencing, we randomly selected 14 transcripts genes from the top 50 list (Additional file **3**)  Different top 50 mRNAs expression. (XLSX 20 kb)

Genes (30): CSN1S1, CSN2, CSN3, EEF1A1, FABP3, H1-10, ITPR1, LALBA, PAEP, PLIN2, RPL10, RPL18, RPL21, RPL23, RPL23A, RPL31, RPLP0, RPLP1, RPLP2, RPS10, RPS16, RPS18, RPS2, RPS27A, RPS28, RPS3, RPS3A, RPS8, TPT1, UBA52
Column: 12917_2017_1021_MOESM3_ESM.xlsx-Sheet1-bovine_whey_exosome_Hirohisa_Izumi_et_al_2015
Caption: sequencing, we randomly selected 14 transcripts genes from the top 50 list (Additional file **3**)  Different top 50 mRNAs expression. (XLSX 20 kb)

Genes (31): ACOT11, ACP3, AGTR1, ANKRD39, CHMP1B, CHRNA1, CWC25, FBXO16, FGF2, GTF2H5, H1-10, H2BC21, HERC1, IFT80, IL33R, ITPR1, MBL2, NIPSNAP1, PAEP, PFDN5, PIGM, PLAAT1, POLH, POLR2K, SECTM1, SLC5A12, STING1, TLR2, TNS4, TSPYL4, ZNF674
Column: 12917_2017_1021_MOESM3_ESM.xlsx-Sheet1-bovine_whey_supernatant_Hirohisa_Izumi_et_al_2015
Caption: sequencing, we randomly selected 14 transcripts genes from the top 50 list (Additional file **3**)  Different top 50 mRNAs expression. (XLSX 20 kb)

Genes (13): APOE, B4GALT1, CD151, CD36, CD63, CD81, CD82, CD9, ENO1, FASN, LDHB, MIF, PIGR
Column: 12917_2017_1021_MOESM3_ESM.xlsx-Sheet1-Rat_milk_exosome_Hirohisa_Izumi_et_al_2014
Caption: sequencing, we randomly selected 14 transcripts genes from the top 50 list (Additional file **3**)  Different top 50 mRNAs expression. (XLSX 20 kb)

Genes (13): ALB, CSN1S1, CSN2, CSN3, FABP3, FABP4, FABP5, LALBA, LPO, MFGE8, MUC1, TF, XDH
Column: 12917_2017_1021_MOESM3_ESM.xlsx-Sheet1-Rat_milk_exosome_Hirohisa_Izumi_et_al_2014_1
Caption: sequencing, we randomly selected 14 transcripts genes from the top 50 list (Additional file **3**)  Different top 50 mRNAs expression. (XLSX 20 kb)

Genes (47): ACTB, AIF1L, CD36, CD81, CEL, CIDEA, CSN1S1, CSN2, CSN3, EEF1A1, FASN, H3-3A, LALBA, LTF, LYZ, MFGE8, MUC1, OAZ1, RACK1, RPL11, RPL12, RPL19, RPL3, RPL38, RPL5, RPL6, RPL8, RPL9, RPS10, RPS11, RPS12, RPS15A, RPS16, RPS19, RPS20, RPS24, RPS25, RPS28, RPS29, RPS6, RPS8, SPP1, TMSB10, TMSB4X, TPT1, TUBA1B, XDH
Column: 12917_2017_1021_MOESM3_ESM.xlsx-Sheet2-Gene_Symbol
Caption: sequencing, we randomly selected 14 transcripts genes from the top 50 list (Additional file **3**)  Different top 50 mRNAs expression. (XLSX 20 kb)

Genes (483): A1BG, A2M, ABHD12, ACLY, ACSL3, ACSL4, ACTC1, ACTN1, ACTN2, ACTN4, ACTR3B, ACVRL1, ADAM10, ADAMTS14, ADAMTS4, ADAMTSL4, ADGRG6, AEBP1, AFM, AGA, AGPAT1, AHCY, AHSG, ALB, AMBP, ANG, ANGPTL4, ANKRD12, ANXA1, AOAH, AOC3, APLN, APLP2, APOA1, APOA2, APOA4, APOC2, APOC3, APOE, ARF1, ARF6, ARPC5, ASAH1, ATF6, ATOX1, ATP1A3, ATP5F1A, ATP5F1B, ATP6AP2, AZGP1, AZU1, B2M, B4GALT1, BACH1, BAZ2A, BCHE, BMP1, BRPF1, BTN1A1, C1QB, C1QC, C1R, C2, C3, C4A, C4BPA, C5, C6, C7, C8A, C8B, C8G, C9, CALM1, CAP1, CCDC15, CCDC77, CCL21, CCL28, CCN1, CCN2, CD109, CD14, CD5L, CDC37, CDC42, CDH1, CENPF, CEP295, CFB, CFD, CFH, CFI, CFL1, CHI3L1, CHID1, CHRDL2, CLDN3, CLDN4, CLEC3B, CLIP2, CLU, CNP, COL4A2, COL6A5, CP, CPB2, CREB3L1, CRTAP, CSN1S1, CSN3, CST3, CST6, CSTB, CTBS, CTSB, CTSL, CTSZ, CXADR, DAG1, DCAF13, DDR1, DHRS1, DNAJB11, DNAJB9, DNAJC19, DNAJC3, DNMBP, DPM3, DPP7, DSC3, ECM1, ECRG4, EEF1G, EEF2, EFEMP1, EGF, EIF1B, EIF4A1, EIF4A3, EIF5AL1, ELANE, ELAPOR2, ENO1, ENO3, ENTPD6, EPCAM, EPHA7, ERAP1, ERLEC1, ESD, EXO1, EXOC3L1, EXT2, F10, F12, F13A1, F2, FABP3, FABP5, FAM20A, FAM20C, FAM3C, FASN, FAT2, FETUB, FGA, FGB, FGFBP1, FGG, FGL2, FJX1, FKBP1A, FLRT2, FMOD, FN1, FNDC1, FOLR1, FOLR2, FTH1, FUT2, GAA, GALC, GALNT15, GANAB, GBA1, GC, GDI2, GFM2, GLG1, GMFG, GNAS, GNS, GOLM1, GPC1, GPRASP3, GPX6, GRN, GSTP1, GUSB, H2AC14, HAPLN3, HBB, HEXA, HHIPL2, HIF1A, HINT2, HK3, HMGB2, HMMR, HNRNPK, HNRNPU, HP, HPX, HRG, HSP90AB1, HSP90B1, HSPA13, HSPA5, HSPA9, HSPB1, HTRA1, HTRA3, HYOU1, IDH1, IGFBP2, IGFBP5, IGFBP7, IGSF3, INTS13, IQGAP1, ITGA6, ITIH1, ITIH2, ITIH3, ITIH4, JAKMIP1, JCHAIN, KIAA1217, KIF23, KIF3B, KIF4A, KLF16, KLK3, KNG1, KRT1, KRT10, KRT14, KRT3, KRT5, KRT75, KRT77, KRT84, LALBA, LAMA1, LAMB1, LAMB3, LAMC1, LAYN, LBP, LCP1, LDHA, LDOC1, LGALS1, LGALS3, LGR6, LIG4, LOXL4, LRG1, LSM3, LTA4H, LTBP3, LTF, LUC7L3, LYZ, MAGI3, MAN1B1, MAN2A1, MAN2A2, MAN2B1, MAP2K2, MAP6, MATN2, MATN4, MBTPS1, MCFD2, MDK, MFGE8, MGP, MLEC, MMP23B, MMP9, MOB3A, MPEG1, MSN, MSTN, MUC1, MUC15, MUC4, MVP, MYH9, MYL6, MYO1E, NAAA, NAPA, NBR1, NCF1, NEU1, NKX2-3, NME3, NPAS3, NPC2, NRP1, NTN1, NUCB1, NUCB2, NUTF2, OLFML3, OR9A2, P3H4, PASD1, PCDHGA7, PCOLCE, PDCD5, PDCD6IP, PDGFA, PDGFC, PDGFRL, PEBP1, PFN1, PGD, PGK1, PGLYRP1, PGLYRP2, PGRMC1, PITPNM2, PIWIL2, PKM, PLA2G3, PLAT, PLBD2, PLD3, PLG, PLIN2, PLOD1, PLOD3, PON1, PRADC1, PRCP, PRDX2, PRDX4, PRDX5, PRELP, PRNP, PROC, PRSS23, PRTN3, PSAP, PSMB1, PTGFRN, PTPN6, PTPRK, PTS, PYGL, PYROXD1, QSOX1, RACGAP1, RAP1A, RARRES2, RASGRF2, RCN1, RETN, RHBDD2, RHOC, RHOG, RNASE4, RNF20, RPL23, RPL30, RPLP2, RPN1, RPS10, RPS16, RPS20, RPS25, RPS28, RPS8, RPUSD3, S100A12, S100A14, S100A16, S100A8, S100A9, SAA1, SAA4, SART3, SCIN, SCN2A, SCRG1, SDC2, SDC4, SDCBP, SDF4, SELENOM, SELENOT, SEMA3C, SEMA3F, SEMA4A, SEMA7A, SERPINA1, SERPINA5, SERPINB1, SERPINB10, SERPINC1, SERPIND1, SERPINF1, SERPINF2, SFRP2, SGSM1, SLC34A2, SLC38A2, SLC6A14, SLPI, SMAP2, SNED1, SOD1, SOD3, SPCS3, SPINK9, SPINT2, SPINT3, SPP1, SRPRA, SSR4, ST13, ST3GAL1, ST6GALNAC2, STING1, STXBP2, SUMF1, SYT13, TCN1, TCN2, TF, TGFB1, TGFB3, THBS1, THBS2, THBS3, TIMP3, TINAGL1, TKT, TLN1, TMED10, TMED5, TMEM132A, TNC, TNFSF13, TPP1, TRPM6, TRRAP, TSKU, TSPAN1, TTR, TUBA1B, TUBB, TXN, UBA52, UBE2D2, UBE2NL, UBN2, UBR1, UXS1, VAT1, VCP, VTN, VWA1, VWA2, WDHD1, XDH, YWHAZ, ZBTB10, ZNF606
Column: 12917_2017_1021_MOESM4_ESM.xlsx-proteins_ID-Associated_Gene_Name
Caption: digestion was performed and peptides were analyzed by mass spectroscopy. The four groups of P1303**4**  The 639 identified proteins analysis. (XLSX 400 kb)

Paper: PMC5390444
